Gene lists read by software from the paper's tables and supplementary files (Rummagene). Names were converted to human gene symbols, whatever the organism studied; row order is not kept.

Genes (9): FOXA2, GATA4, GATA6, OTX2, PAX6, POU5F1, RUNX1, SOX2, TBX6
Column: ijms-23-07272.nxml--Gene
Caption: a StepOnePlus (Applied Biosystems, Waltham, MA, USA) system. The primer sequences are listed in **Table 1**  Primer sequences used for qRT-PCR analysisOCT4SOX2NanogE-cadherinN-cadherinOTX2NestinPAX6BrachyuryRUNX1TBX6GATA4GATA6FOXA2

Paper: PMC9266965
